Paper: PMC13519764
Gene lists read by software from the paper's tables and supplementary files (Rummagene). Names were converted to human gene symbols, whatever the organism studied; row order is not kept.

Column: CBDD-108-e70382-s001.docx-0-Gene
Genes (7): TC2N HSPB7 GAPDH IL6 MYEF2 PLN DUSP28
